Paper: PMC13542144
Source: Rummagene, which extracts columns of genes from supplementary tables. Genes are given as human symbols even where the study used another organism, and not in the table's order.

Column: 41467_2026_76345_MOESM2_ESM.pdf-2-Unnamed_0
Genes (12): BBS9, C12orf57, C2, C3, C4A, C5, C6, C7, C9, PLAC8, SUPT20H, TBL1XR1
